Paper: PMC10667055
Source: Rummagene, which extracts columns of genes from supplementary tables. Genes are given as human symbols even where the study used another organism, and not in the table's order.

Column: BMRI2022-5439023.nxml--ID
Caption: FMR1, FTO, HNRNPA2B1, HNRNPC, IGFBP2, IGFBP3, METTL16, VIRMA, WTAP, YTHDC1, YTHDF2, YTHDF3, and ZC3H13 (**Table 3**)  The 23 m6A regulators associated with the prognosis of soft tissue sarcoma patients were identified by Cox and KM analysesMETTL3METTL14METTL16WTAPVIRMAZC3H13RBM15RBM15BYTHDC1YTHDC2YTHDF1YTHDF2YTHDF3HNRNPCFMR1LRPPRCHNRNPA2B1IGFBP1IGFBP2IGFBP3RBMXFTOALKBH5
Genes (23): WTAP, VIRMA, IGFBP1, LRPPRC, YTHDF1, FTO, YTHDC1, HNRNPA2B1, ZC3H13, IGFBP3, ALKBH5, HNRNPC, RBMX, IGFBP2, RBM15B, METTL14, YTHDC2, FMR1, YTHDF2, RBM15, YTHDF3, METTL3, METTL16
